Gene lists read by software from the paper's tables and supplementary files (Rummagene). Names were converted to human gene symbols, whatever the organism studied; row order is not kept.

Genes (7): F2, ATP5PF, F7, F9, F3, F8, F5
Column: antioxidants-12-01777.nxml--No
Caption: at the following parameters: a voltage of 27 kV, flow rate as shown in **Table 2**  Factorial Electrospinning Process Experiment PlanF1F2F3F4F5F6F7F8F9

Paper: PMC10525167
